Paper: PMC4516086
Gene lists read by software from the paper's tables and supplementary files (Rummagene). Names were converted to human gene symbols, whatever the organism studied; row order is not kept.

Column: v1.xml-Table_1-Gene
Genes (15): CCNB1 CCND1 CDKN1A GAPDH HES1 HPRT1 MAP2 MSI1 NEFH NEFM NES NEUROG2 PITX3 UBC YWHAZ
